Paper: PMC12242447
Gene lists read by software from the paper's tables and supplementary files (Rummagene). Names were converted to human gene symbols, whatever the organism studied; row order is not kept.

Column: BLOODA_ADV-2024-013695-mmc3.docx-0-Target_gene_region
Genes (5): HBB HBD HBE1 HBG1 HBG2
